Source: Rummagene, which extracts columns of genes from supplementary tables. Genes are given as human symbols even where the study used another organism, and not in the table's order.

Genes (14): CD59 MME NT5E THY1 ALCAM VCAM1 CD34 CD9 MCAM ICAM1 ANPEP CD55 CD44 ITGB1
Column: v1.xml-Table_1-ADSC_positive_cellular_markers_and_gene

Paper: PMC2895916
